Source: Rummagene, which extracts columns of genes from supplementary tables. Genes are given as human symbols even where the study used another organism, and not in the table's order.

Genes (17): NDC80, SPC25, SMC3, MCM6, MSH6, BUB1, MCM4, GAPDH, MCM7, SMCHD1, POLA2, KIF4A, SPC24, NUMA1, SMC4, POLA1, MCM3
Column: 41416_2022_1865_MOESM1_ESM.docx-0-Protein
Caption: applied using a pair of custom-made electrodes placed directly on the edge of a **1**  Supplementary Figures-Tables

Genes (18): PCM1, DDB1, NUMA1, NUF2, DHX36, KIF4A, NDC80, KNL1, ESCO1, KNTC1, DCTN3, TYMS, SMCHD1, DHFR, PRC1, BUB1B, MSH6, XRCC1
Column: 41416_2022_1865_MOESM1_ESM.docx-1-Protein
Caption: applied using a pair of custom-made electrodes placed directly on the edge of a **1**  Supplementary Figures-Tables

Paper: PMC9427848
